Paper: PMC3012672 (part 1 of 2)
Source: Rummagene, which extracts columns of genes from supplementary tables. Genes are given as human symbols even where the study used another organism, and not in the table's order.

Column: 1471-2164-11-669-S4.XLS-Gene_list-Unnamed_3
Caption: considered as differentially epigenetic modified genes. As shown in Figure 6A and Additional file **4**  Additional file 4Epigenetic changed genes during EMT and gene ontology analysis. The file contains the list of genes with epigenetic changes including both increased and decreased H3K4me3, H3K27me3 and DNAMe from EP156T to EPT1 cells  Click here for file
Genes (528): ABCA12, ABCC9, ABCG1, ABL2, ABLIM1, ADAMTS9, ADARB2, ADGRF1, AGR2, ALDH1L1, ALKAL1, ALS2CL, ALX4, AMOT, ANO1, ANXA3, APCDD1, ARHGAP32, ARL14, ARMH4, ARNT2, ARTN, ARX, ASB2, ATF3, ATOH1, ATP5F1E, B3GNT3, BARHL2, BARX2, BCAM, BCL11A, BCL11B, BHLHE22, BIK, BLNK, C19orf18, C1orf116, C3orf52, CA10, CACNA1D, CACNA1E, CACNB2, CACNB4, CACNG4, CALML3, CARD18, CBLN4, CCDC177, CCDC60, CCL20, CCNA1, CCND2, CCT3, CD1D, CDC42BPG, CDC50B, CDH3, CDH8, CDS1, CEACAM1, CEBPA, CELF2, CELF4, CFAP91, CHAC1, CHODL, CHRNB2, CHST4, CIDEA, CLCA2, CLDN1, COL17A1, COL23A1, COL2A1, COLEC12, COX6B2, CRB3, CRIP2, CSTA, CTNNA2, CUX2, CX3CL1, CXCR4, CYP24A1, CYP26A1, CYP26B1, CYP2E1, CYP2R1, DAPP1, DCAF12L1, DIPK1B, DISP2, DLG1, DLGAP2, DLL4, DLX3, DLX4, DLX6, DMRT3, DPPA3, DSG3, DSP, DUSP9, EBF3, EDAR, EDIL3, EFNA1, EFNA3, EGLN2, EGR2, ELF3, ELMO3, EMILIN2, EMX1, EMX2, ENTPD3, ENTREP1, EOMES, EPB41L3, EPB41L4B, EPHA1, EPHA5, EPN3, EPS8L1, ESRP1, ETNPPL, EYA1, FAM241B, FANK1, FAP, FERD3L, FERMT1, FGFBP1, FGFR2, FLT3, FOXA2, FOXB1, FOXG1, FRMD5, FSCB, FUT1, FXYD3, FZD10, GABRA4, GABRG3, GAD2, GADD45G, GADD45GIP1, GALNT17, GALNT18, GAS7, GATA4, GBX2, GCH1, GJB2, GJB3, GJB4, GJB5, GNAL, GNAO1, GNG4, GPC3, GPC4, GPR50, GPR87, GPRC5C, GPX2, GRHL1, GRHL2, GRHL3, GSC, GSX1, HABP2, HAND1, HAND2, HAS3, HBEGF, HES1, HES2, HES4, HES7, HEY2, HMX2, HNF1B, HOXB9, HOXC12, HOXC13, HOXC4, HOXC6, HOXC8, HOXD11, HOXD12, HOXD3, HPSE2, HRK, HS3ST1, HS3ST2, HTR4, HYDIN, IFNK, IGFBP2, IGSF9, IL1A, IL1B, IL1RN, IL33R, IL6R, INAVA, INHBA, INSM2, IRF4, IRF6, IRF8, IRX4, ITGB6, JAG1, JAKMIP3, KCNA1, KCNA5, KCNC2, KCNC3, KCND3, KCTD12, KGD4, KIT, KLC3, KLF14, KLK10, KLK5, KRT5, KRT6C, KRTAP11-1, L3MBTL4, LAD1, LAMA3, LAMB3, LAMC2, LARGE1, LBX1, LCP1, LGR5, LHFPL1, LHX1, LHX2, LHX6, LIF, LIN28B, LIPG, LONRF3, LRAT, LRRC4C, LRRN1, LSR, MACROH2A2, MAF, MAGEE2, MAL2, MAP3K4, MAP3K9, MAP7, MARVELD3, MAT1A, MC2R, MDFI, MISP, MMP24, MMP28, MPP2, MPPED2, MPZL2, MSX1, MTMR8, MTNR1A, MYOCD, N4BP3, NAP1L2, NDN, NECTIN1, NECTIN4, NELL2, NES, NEUROG2, NFATC1, NGB, NGFR, NID2, NKX2-1, NKX2-2, NKX2-3, NKX2-8, NKX6-1, NOG, NOL4, NOTCH3, NPL, NR3C2, NRN1, NSD1, NSG1, NTF3, NTRK2, NUDT18, NXPH3, OLIG2, OLIG3, ONECUT1, ONECUT2, OR2L13, OR4K1, OTP, OTX2, OVOL2, P2RY2, PAX1, PAX2, PAX3, PAX5, PAX6, PCDH1, PCDH11Y, PCDHA11, PCDHAC1, PCDHB14, PCDHB15, PCDHB4, PCDHGA12, PCDHGA8, PCDHGB4, PCNX2, PCSK9, PDE10A, PDE3A, PDE3B, PDE9A, PEG3, PGF, PGR, PHB2, PHF21B, PHOX2B, PHYHIPL, PITPNM3, PITX2, PKP1, PKP3, PLEKHG3, PNOC, POF1B, POLQ, POU3F3, POU4F2, PPDPF, PPP1R14C, PPP2R3B, PRDM16, PREX2, PRKAG2, PRKCH, PRKCZ, PRKG1, PRLR, PROM2, PROX1, PRSS22, PRSS8, PTGDR, PTHLH, RAB17, RAB25, RAB38, RAB3C, RASGRP1, RASSF2, RASSF6, RAX, RBFOX1, REG1A, REG3G, RESF1, RFX4, RFX6, RGMA, RHOV, RIPK3, RNASE7, RNF150, RNF220, RNF39, RNF43, ROPN1L, ROR2, RUBCNL, S100A14, S1PR2, SACK1A, SALL1, SALL3, SCD, SCEL, SCN1B, SCN3B, SCN4B, SDR16C5, SEMA5B, SENP3, SERPINB13, SERPINB2, SERPINB5, SFN, SFRP2, SH2D3A, SH3GL2, SH3RF2, SH3TC2, SHH, SHOX2, SIM1, SIM2, SIX6, SLC12A6, SLC17A6, SLC1A2, SLC22A5, SLC24A3, SLC29A2, SLC2A4, SLC2A6, SLC2A9, SLC35F1, SLC43A2, SLC6A4, SLC6A5, SLC8A3, SLPI, SMOC1, SNRPN, SORCS1, SOX1, SOX11, SOX3, SOX5, SPAG6, SPATA31H1, SPHK1, SPINT1, SPINT2, SPRR1B, SPRY3, SRGAP3, SRPX2, ST14, STARD4, SULF2, SULT1E1, SV2B, SYK, TACC2, TAF7, TAFA5, TBL1Y, TBR1, TBX20, TBX22, TBX5, TC2N, TCERG1L, TCF7L1, TCN1, TFCP2L1, TGIF2LY, THBD, THSD1, TIGD7, TINAGL1, TMEM255A, TMPRSS15, TMPRSS2, TMPRSS4, TNS4, TRIM29, TRIM9, TSPEAR, TSPY1, TUBB2B, TUSC1, UGT1A6, USH1G, VGLL2, VSX1, VWCE, WDR72, WNT1, WNT2, WNT7A, XDH, XKR3, XKR6, ZBED2, ZDHHC15, ZFP69B, ZIC3, ZIK1, ZNF135, ZNF146, ZNF177, ZNF229, ZNF274, ZNF280B, ZNF32, ZNF382, ZNF385A, ZNF397, ZNF404, ZNF441, ZNF454, ZNF501, ZNF502, ZNF536, ZNF544, ZNF560, ZNF623, ZNF649, ZNF667, ZNF678, ZNF682, ZNF83, ZSCAN1

Column: 1471-2164-11-669-S4.XLS-Gene_list-Unnamed_6
Genes (2112): A1CF, A2ML1, AATF, ABAT, ABCA1, ABCA3, ABCC9, ABCD4, ABCG1, ABCG4, ABCG5, ABCG8, ABHD16B, ABL1, ABLIM1, ABLIM2, ABR, ABTB2, ABTB3, ACAP1, ACE, ACHE, ACLY, ACOT11, ACP5, ACRBP, ACSBG1, ACSL6, ACTG1, ACTL6B, ACTL8, ACTR3B, ACTR5, ACVR1B, ACY3, ADAD1, ADAM11, ADAM18, ADAM23, ADAMTS13, ADAMTS15, ADAMTS17, ADAMTS5, ADAMTS8, ADAMTSL2, ADAP1, ADAP2, ADCY4, ADCY8, ADCYAP1, ADD3, ADGRB1, ADGRE3, ADGRF3, ADGRG5, ADO, ADORA2A, ADPRM, ADRA2B, ADRB1, ADRB3, AFM, AFP, AGAP1, AGO1, AGPAT2, AGPS, AGTR1, AGXT, AGXT2, AIF1L, AIRE, AKAP1, AKAP8L, ALB, ALDH1A2, ALDH1A3, ALDH3B1, ALDOB, ALG14, ALOX12, ALOX12B, ALOX5, ALPI, ALPL, ALX3, AMBP, AMIGO1, AMOTL1, AMPD1, AMPD3, ANAPC5, ANGEL1, ANGPT4, ANGPTL5, ANKFN1, ANKRD1, ANKRD13D, ANKRD35, ANO1, ANO3, ANO6, ANO9, ANP32A, ANP32B, AOC2, AP1G2, AP2M1, AP3D1, APIP, APOBEC2, APOBEC3A, APOL6, AQP10, AQP12A, AQP2, AQP6, AQP9, ARAP1, ARC, ARFGAP1, ARFGAP2, ARFRP1, ARG2, ARHGAP11A, ARHGAP20, ARHGAP30, ARHGAP4, ARHGEF1, ARHGEF16, ARHGEF17, ARHGEF18, ARID1A, ARID3A, ARID3B, ARID5A, ARIH1, ARMH3, ARPP21, ARVCF, ARX, ASB10, ASB13, ASB6, ASB8, ASCL2, ASGR1, ASIC1, ASIC4, ASMT, ASPHD2, ATCAY, ATF3, ATG9A, ATG9B, ATL1, ATOH7, ATP12A, ATP13A4, ATP1A4, ATP1B4, ATP2A2, ATP2A3, ATP2B3, ATP4B, ATP5MC1, ATP5MC2, ATP6V0C, ATP6V1B2, ATP6V1C2, ATP7B, ATP8A1, AVP, AVPI1, AVPR1A, AVPR1B, B3GALT1, B3GNT3, B3GNT4, B4GALNT1, B4GALNT2, B4GALNT3, B4GALT7, BAALC, BACH2, BAHD1, BAIAP2L1, BAIAP3, BAMBI, BANF2, BARHL1, BARHL2, BARX2, BBS2, BCAT1, BCL11A, BCL11B, BCL2L10, BCL2L14, BCLAF1, BCO2, BCR, BDH1, BDKRB2, BEND2, BEND7, BGN, BHLHE23, BHLHE41, BIK, BIRC7, BIVM, BMF, BMP2, BMP6, BNC1, BOK, BOLL, BPI, BRD1, BRINP3, BRS3, BRSK2, BSCL2, BSN, BSND, BST2, BTG2, BUB1, BUB1B, BUB3, BZW1, C12orf42, C1QL3, C1QTNF2, C1S, C1orf159, C20orf141, C21orf91, CA14, CA7, CABCOCO1, CABP1, CABP2, CABP4, CABP7, CACNA1F, CACNA1G, CACNA1H, CACNA1S, CACNA2D1, CACNA2D3, CACNA2D4, CACNB2, CACNG1, CACNG4, CACNG7, CACUL1, CAD, CALHM1, CALML5, CALML6, CALY, CAMK2N1, CAMK2N2, CAMK4, CAMKV, CAMTA1, CAND1, CAPN2, CAPSL, CARD14, CARD19, CARMIL3, CASP8, CASQ1, CASZ1, CATSPERG, CAV3, CBFA2T3, CBLN2, CBX2, CBX4, CBX5, CBX6, CBX7, CBX8, CCDC167, CCDC174, CCDC185, CCDC197, CCDC27, CCDC3, CCDC38, CCDC47, CCDC51, CCDC63, CCDC8, CCL17, CCL19, CCL21, CCN2, CCNA1, CCND1, CCND2, CCNF, CCR4, CCR9, CD163, CD177, CD1D, CD276, CD2AP, CD2BP2, CD300LG, CD3E, CD4, CD40, CD5, CD6, CD79A, CD79B, CD81, CD83, CDADC1, CDC34, CDC37, CDC42EP1, CDC50A, CDC50B, CDC5L, CDCA7, CDH10, CDH13, CDH15, CDH16, CDH20, CDH23, CDH26, CDH3, CDH7, CDK13, CDK18, CDKN1C, CDON, CDS1, CEACAM1, CEBPA, CEBPG, CELA1, CELF3, CELSR1, CELSR2, CEP72, CERCAM, CERK, CERS3, CERS4, CERS6, CETN1, CFAP100, CFAP46, CFLAR, CGN, CGNL1, CHD6, CHDH, CHGB, CHKB, CHRDL1, CHRM5, CHRNA3, CHRNA4, CHRNA6, CHRNB4, CHRND, CHRNE, CHRNG, CHST4, CIB4, CIBAR2, CILP, CIMAP1D, CITED1, CLCNKB, CLDN10, CLDN18, CLDN3, CLEC14A, CLEC1A, CLEC7A, CLGN, CLK3, CLN5, CLUL1, CMIP, CMKLR2, CMTM1, CMTM5, CNBD2, CNDP1, CNDP2, CNFN, CNN2, CNNM4, CNTN5, CNTROB, COL13A1, COL18A1, COL20A1, COL26A1, COL27A1, COL2A1, COL4A2, COL5A1, COL6A1, COL6A2, COL9A2, COL9A3, COLEC11, COMMD3, COMP, COPS4, CORO1A, CORO1B, CORO2B, CORO6, CORT, COX6A1, COX6B2, COX7A1, COX7A2L, CPA3, CPAMD8, CPB1, CPLX1, CPLX4, CPN1, CPNE2, CPNE9, CPT1A, CPZ, CRABP2, CRB3, CREB5, CREBL2, CRIP1, CRIP2, CRISP3, CRISPLD1, CRLF1, CRY1, CRYAA, CRYBA2, CSF2RB, CSF3, CSF3R, CSMD3, CSNK1G1, CSNK2A2, CSPG5, CSRP3, CSTF2T, CTAG2, CTBP2, CTDP1, CTNNA3, CTSD, CTSF, CTSV, CUX1, CUX2, CXCL10, CXCL11, CXCL12, CXCL13, CXCL16, CXCL17, CXCL9, CXXC1, CXXC5, CYBA, CYFIP2, CYGB, CYP11A1, CYP17A1, CYP1A1, CYP1A2, CYP24A1, CYP26B1, CYP27B1, CYP2B6, CYP2D6, CYP2R1, CYP2S1, CYP2W1, CYP3A43, CYSLTR2, DAAM1, DAB2IP, DAO, DAPK1, DAPK2, DAZAP1, DCAF4L2, DCAF5, DCDC1, DCP1B, DCST1, DCUN1D5, DDIT4, DDN, DDX25, DDX3X, DDX6, DENND2C, DENND2D, DERL3, DGCR2, DGKA, DGKE, DHRS2, DHX33, DIDO1, DIP2C, DIPK1B, DIRAS1, DISP2, DLC1, DLG4, DLK1, DLL1, DLL4, DLX3, DLX4, DMBT1, DMC1, DMRT1, DMRTA1, DMRTB1, DMTN, DMXL2, DNAAF1, DNAH8, DNAI1, DNAJA4, DNAJB8, DNAJC1, DNAJC11, DNAJC5G, DNAL4, DNASE1L3, DNMT3L, DOC2A, DOK4, DOK6, DPEP3, DPF3, DPM1, DPM3, DPPA3, DPYSL5, DRC11, DRC2, DSC3, DSP, DTNBP1, DUSP14, DUSP22, DUSP8, DUSP9, DYNC1I2, DYNC1LI2, DYNLL2, DYSF, E2F4, E2F8, ECEL1, EDAR, EDEM1, EEF1A2, EFCC1, EFHD1, EFNA1, EFNA2, EFNA3, EFNA5, EFNB3, EFS, EGFL7, EGLN2, EGR3, EIF1, EIF4EBP2, EIF5A, ELAVL3, ELAVL4, ELF5, ELK4, ELMOD1, ELN, ELOA2, ELOVL4, ELSPBP1, EMID1, EMILIN1, EMILIN3, EMP1, EMP3, EMX1, ENPP1, ENPP5, ENTPD2, ENTPD3, ENTREP1, EPB41L4A, EPB41L4B, EPB42, EPCIP, EPHA1, EPHA5, EPHB2, EPHB3, EPHB6, EPHX2, EPN3, EPO, ERBB3, ERCC4, ERG, ESAM, ESPN, ESRP1, ESRRG, ETNPPL, ETV3, ETV5, ETV7, EWSR1, EXTL1, EYA2, EZH1, F10, F11, F11R, F3, F5, F7, FA2H, FAAH, FADS6, FAM110D, FAM151A, FAM174C, FAM209A, FAM219B, FAM222A, FAM241B, FAM43B, FAM78A, FAM81A, FAM89A, FAM91A1, FARS2, FAT2, FBH1, FBLN1, FBN3, FBP2, FBXL3, FBXO24, FBXO3, FBXW7, FBXW8, FCN1, FCN2, FCN3, FDXR, FERD3L, FERMT1, FETUB, FGD3, FGF10, FGF11, FGF12, FGF17, FGF19, FGF6, FGF8, FGFR2, FGFR3, FGFR4, FIBCD1, FIS1, FLNC, FLT3, FN3K, FNBP1L, FNDC7, FOS, FOSL2, FOXA1, FOXA2, FOXB1, FOXC2, FOXD3, FOXE3, FOXG1, FOXJ1, FOXN4, FOXP2, FOXS1, FRAT1, FRAT2, FRMD1, FRMD4A, FRMD5, FTCD, FUT1, FUT3, FUT5, FXYD1, FXYD3, FXYD4, FXYD7, FYCO1, FYRD1, FZD3, G6PC1, GAA, GAB2, GABARAP, GABARAPL2, GABRA2, GABRA4, GABRB1, GABRP, GABRQ, GADD45B, GAL, GAL3ST2, GAL3ST4, GALNT11, GALNT12, GALNT18, GALNTL5, GALP, GARIN1B, GAS2L2, GAST, GATA4, GATA5, GATAD2A, GBGT1, GBX2, GCH1, GCK, GCN1, GCNT3, GCSAM, GCSH, GDAP1, GDF11, GDF2, GFAP, GGA1, GHITM, GHRH, GIPC1, GJA10, GJA5, GJA8, GJB1, GJB2, GJB6, GJE1, GK2, GKN1, GLI1, GLS2, GLUD2, GNA11, GNAI3, GNAL, GNAQ, GNAS, GNAT1, GNB1, GNG12, GNG13, GNG2, GNG7, GNL2, GNRH2, GP9, GPC2, GPC4, GPC6, GPD1, GPHA2, GPHB5, GPM6A, GPR35, GPR37, GPR55, GPR61, GPRASP2, GPRC6A, GPSM3, GRAMD1A, GRAP2, GRB7, GREB1, GRHL1, GRHL2, GRHL3, GRIN1, GRIN2C, GRIN3B, GRK2, GRTP1, GSDMA, GSTP1, GSX2, GUCY2D, H2AC1, H2BC1, H6PD, HAAO, HACL2, HAMP, HAND2, HAP1, HAPLN2, HAS3, HBG1, HBQ1, HCK, HCN2, HCRTR1, HDAC4, HDDC2, HDHD5, HEBP1, HECA, HELZ, HELZ2, HES2, HES4, HES6, HEY2, HID1, HILPDA, HIPK1, HJV, HLA-DMB, HLA-DOB, HLA-DQA1, HM13, HMG20B, HMGA2, HMGN1, HMGXB4, HMX2, HNF1B, HNF4A, HNRNPAB, HNRNPC, HNRNPH3, HORMAD2, HOXC12, HOXC13, HOXC4, HOXC5, HOXC6, HOXC8, HOXD1, HOXD10, HOXD11, HOXD12, HOXD3, HOXD4, HOXD9, HPCA, HPCAL4, HR, HS1BP3, HS3ST1, HS3ST2, HS3ST3A1, HS3ST3B1, HS6ST2, HSD11B2, HSPA12B, HSPA1L, HTR1A, HTR2C, HTR3A, HTR3B, HTR3C, HTR3D, HTR6, IBA57, ICAM3, ICAM5, ICE2, ICOSLG, ID4, IDH3B, IDS, IER3, IFNA5, IFNA6, IFNA8, IFNAR2, IFNL3, IFNLR1, IFT27, IFT38, IGDCC4, IGF1R, IGFALS, IGFBP6, IGLL1, IGSF9, IL11, IL12RB1, IL13, IL17B, IL17C, IL17D, IL17RB, IL1R2, IL1RN, IL2, IL20, IL20RA, IL21R, IL22RA1, IL2RA, IL2RB, IL36G, IL38, IL6R, INAVA, INF2, INHBA, INHBB, INKA2, INMT, INS, INSM2, INSRR, IP6K3, IQGAP1, IRF2BPL, IRF5, IRF8, IRF9, ISG20, ITGAD, ITGAX, ITGB2, ITGB8, ITIH1, ITIH2, ITM2B, ITM2C, ITPKB, JAG2, JAK3, JAKMIP3, JAML, JDP2, JPH1, KALRN, KANK3, KANK4, KAT6A, KAT7, KBTBD11, KBTBD7, KCNA3, KCNA7, KCNC4, KCNE2, KCNF1, KCNH3, KCNH4, KCNJ1, KCNJ3, KCNJ4, KCNJ5, KCNJ8, KCNJ9, KCNK4, KCNN1, KCNN2, KCNN3, KCNQ1, KCNV1, KCTD12, KCTD17, KDF1, KHK, KIF13B, KIF16B, KIF1A, KIF5A, KIFC3, KIRREL2, KLC3, KLF13, KLF14, KLF5, KLF9, KLHL25, KLHL9, KLK10, KLRD1, KLRF1, KMT5B, KNDC1, KPNA3, KREMEN1, KRIT1, KRT20, KRT24, KRT3, KRT5, KRT6C, KRT9, LAD1, LAIR1, LAIR2, LAMA3, LAMA5, LAMC1, LAMC3, LAMP5, LARGE2, LAX1, LBH, LBR, LCK, LCN1, LCN15, LCN6, LDB1, LDHAL6A, LDHB, LEMD1, LEMD3, LGALS2, LGALS8, LGALSL, LGI1, LGI3, LGMN, LGR6, LHX1, LHX3, LHX6, LIF, LILRA4, LILRA5, LIM2, LIMD1, LIMD2, LIMK2, LIN28B, LIPG, LLGL2, LMAN1, LMNTD2, LMO2, LPAR5, LPCAT4, LPGAT1, LPIN1, LRATD1, LRG1, LRMDA, LRP1B, LRP4, LRRC23, LRRC3, LRRC32, LRRC36, LRRC43, LRRN4, LRTM1, LSR, LTB4R, LTBP2, LUZP1, LY6D, LY6G6C, LY6G6F, LYLDT1, LYNX1, LYPD2, LYPD5, LYSMD3, LZTFL1, LZTS1, MACF1, MACROD1, MACROH2A2, MADCAM1, MADD, MAF, MAFA, MAFB, MAGEA1, MAGEA12, MAL2, MAMDC2, MANBAL, MAP1LC3A, MAP2K3, MAP3K11, MAP3K3, MAP3K6, MAP3K9, MAP4, MAP4K5, MAP7, MAPK15, MAPK8IP2, MAPKAPK2, MAPRE3, MAPT, MARK1, MARK4, MARVELD3, MAS1, MAST2, MATK, MBIP, MBTPS2, MCAM, MCF2L, MCOLN3, MDFI, MDGA1, MDK, MED31, MED9, MEFV, MEGF11, MEOX2, MERTK, METTL3, MEX3C, MFAP4, MFAP5, MFRP, MGAT3, MGAT5B, MICU3, MIDEAS, MIDN, MINDY3, MINPP1, MKLN1, MKRN2, MLANA, MLC1, MLLT3, MLLT6, MLN, MLXIPL, MMD2, MMP15, MMP25, MMP28, MMP9, MNT, MNX1, MOBP, MOG, MOGAT1, MOGAT2, MOGAT3, MORC1, MOS, MOV10L1, MPC1, MPP2, MPST, MPV17L2, MPZL2, MRAP2, MRGPRD, MRGPRF, MRPL17, MRPL19, MSRA, MSX1, MSX2, MT1B, MT1F, MT4, MTFMT, MTIF3, MTMR4, MTNR1A, MUC2, MUC4, MUCL1, MVD, MXI1, MXRA7, MYBPC2, MYCBPAP, MYCL, MYH10, MYH7, MYL3, MYO10, MYO5C, MYOG, MYOM3, MYRF, N4BP3, NAGK, NAPG, NAV3, NAXE, NCOA7, NDE1, NDFIP2, NDRG2, NDRG4, NDST3, NDUFA6, NDUFB10, NEB, NEBL, NEIL1, NEO1, NES, NETO1, NETO2, NEURL1, NEUROG1, NEUROG2, NFAM1, NFATC1, NFATC4, NFE2, NFKBIE, NGF, NGFR, NHERF4, NHLH2, NID2, NIFK, NIN, NINJ1, NINJ2, NKAIN4, NKD2, NKPD1, NKX2-1, NKX2-5, NKX2-8, NKX6-1, NKX6-2, NME9, NMNAT2, NMRK2, NODAL, NOG, NOL4L, NOS3, NOTCH3, NOVA1, NOXO1, NPAS1, NPHS1, NPL, NPNT, NPPC, NPR1, NPTX1, NPTXR, NR1I3, NR3C2, NR4A1, NR5A1, NRDE2, NRG1, NRG2, NRGN, NRIP2, NRL, NRTN, NSG1, NSMAF, NT5E, NTF4, NTRK1, NTSR1, NTSR2, NUBPL, NUCKS1, NUDT14, NUDT16L1, NUDT3, NUP58, NUTM1, NXN, NXPE4, NXPH1, NXPH3, NXPH4, OAT, OAZ1, OBP2A, OBP2B, OCLN, ODF4, OLFM1, OLFML2A, OPLAH, OPN4, OPRK1, OPTC, OR2C1, OR2S2, OR5P3, OR8D2, OSBP2, OSBPL6, OTOA, OTOF, OTOP2, OTOP3, OTOR, OTOS, OTULINL, OTX1, OVOL1, OVOL2, P2RX1, P2RX2, P2RY2, P2RY6, PABPC3, PACSIN1, PACSIN3, PADI2, PAFAH1B1, PAFAH1B2, PAFAH1B3, PAGE1, PAK1, PAK5, PAK6, PAPOLB, PAQR9, PARP12, PARP15, PARVG, PASD1, PAX2, PAX3, PAX5, PAX9, PBK, PBX1, PCBP3, PCDH1, PCDH12, PCDH9, PCDHB7, PCSK1N, PCSK4, PCSK6, PCSK9, PDE3B, PDE6B, PDGFRL, PDHA2, PDIA5, PDIA6, PDZD4, PDZD8, PEBP4, PELI2, PELI3, PEMT, PER2, PEX2, PFKM, PGAM2, PGAP6, PGC, PGR, PHC1, PHF12, PHF2, PHF21B, PHLDA2, PHYHIPL, PIAS3, PIDD1, PIGM, PIK3CD, PIK3CG, PIM3, PINX1, PIPOX, PITPNM3, PITX3, PKD1L2, PKDREJ, PKP1, PKP2, PLA2G12B, PLA2G1B, PLA2G2A, PLA2G2D, PLA2G3, PLA2G4D, PLA2G6, PLA2G7, PLCB2, PLCG1, PLCL1, PLD2, PLD3, PLD4, PLEC, PLEK2, PLEKHA1, PLEKHB1, PLEKHG3, PLEKHH1, PLK4, PLPP2, PLSCR3, PLXNA2, PLXNB1, PM20D2, PMEPA1, PNCK, PNOC, PNPO, PODXL2, POLD2, POLDIP2, POLDIP3, POLG, POMC, POU2AF1, POU2F3, POU3F1, PPARA, PPARGC1B, PPCS, PPFIA3, PPFIBP2, PPIE, PPIH, PPL, PPM1J, PPP1R12C, PPP1R14C, PPP1R16A, PPP1R16B, PPP1R1B, PPP2CB, PPP2R2D, PPP2R3B, PPP6R1, PPRC1, PPY, PRAC1, PRDM12, PRDM13, PRDM14, PRDX5, PRELP, PRF1, PRKAB1, PRKACG, PRKAG2, PRKCG, PRKCH, PRKCQ, PRKCZ, PRKG1, PRLR, PRM1, PRMT2IP, PRND, PRODH2, PRPH, PRPSAP2, PRR15L, PRRG3, PRSS21, PRSS22, PRSS33, PRSS36, PRX, PRXL2A, PSD, PSD2, PSMA1, PSMD2, PSMD3, PSMD6, PSTPIP1, PTER, PTGDS, PTGFRN, PTGS1, PTH, PTH1R, PTHLH, PTMS, PTP4A3, PTPN7, PTPRJ, PURA, PWWP2B, PXT1, PXYLP1, PYCARD, PYCR3, PYDC1, PYGM, QPRT, R3HDML, RAB15, RAB17, RAB21, RAB26, RAB32, RAB36, RAB3A, RAB3B, RAB40B, RAB5IF, RAB6A, RABAC1, RABEP1, RAG1, RAG2, RAI1, RAI2, RALGPS1, RALGPS2, RAMP1, RAMP2, RARA, RASA3, RASD2, RASGRP2, RASIP1, RASL11A, RASL12, RASSF2, RASSF3, RBBP8NL, RBM14, RBM15, RBM17, RBM28, RBMY1A1, RBMY1B, RBMY1E, RCAN1, RCAN3, RCBTB1, RCBTB2, RCOR2, RCSD1, RDH12, RDH16, RELT, RFLNA, RFPL1, RGMA, RGS11, RGS16, RGS20, RGS7, RGS9BP, RHAG, RHBDL1, RHBG, RHCG, RHOB, RHOBTB1, RHOD, RHOJ, RHOT2, RHOV, RIMKLB, RIMS3, RIPK3, RIPOR1, RIT2, RLN3, RNASE7, RNASE8, RND1, RNF111, RNF126, RNF130, RNF144A, RNF146, RNF152, RNF168, RNF183, RNF220, RNF32, RNF39, RNF43, ROPN1, ROR2, RORC, RPH3AL, RPL3, RPL38, RPL39, RPL3L, RPP25, RPS4X, RPS6KA2, RRBP1, RTBDN, RTF2, RTL6, RUFY3, RUNDC3A, RUNX3, RWDD3, RXRA, RXYLT1, RYR1, S100A7, S100B, SALL1, SALL2, SALL4, SAMD14, SARDH, SAXO1, SC5D, SCAF11, SCARA3, SCARF2, SCD5, SCGB1A1, SCGB3A1, SCN2B, SCN3A, SCN4B, SCPEP1, SCUBE2, SCUBE3, SDF2L1, SDHB, SDR9C7, SEC14L3, SEC14L4, SELENBP1, SELENOK, SEMA3B, SEMA3F, SEMA3G, SEMA4C, SEMA4G, SEMA5B, SEPTIN3, SEPTIN5, SERINC2, SERPINA5, SERPINB10, SERPINF1, SERPINF2, SERPING1, SFMBT1, SFRP2, SFT2D3, SFXN1, SGCE, SGCG, SGPP1, SGPP2, SH2D3C, SH2D4B, SH3GL2, SH3RF2, SHE, SHF, SHH, SHISA5, SHOX2, SIDT1, SIN3B, SINHCAF, SIPA1, SIX2, SIX5, SLAMF9, SLC12A4, SLC12A9, SLC13A2, SLC16A11, SLC16A8, SLC17A1, SLC17A9, SLC19A1, SLC22A11, SLC22A12, SLC22A17, SLC22A7, SLC25A1, SLC25A11, SLC25A18, SLC25A25, SLC26A1, SLC26A4, SLC27A6, SLC29A2, SLC2A4, SLC30A2, SLC30A8, SLC31A1, SLC31A2, SLC34A1, SLC34A3, SLC35C1, SLC35G1, SLC38A3, SLC38A4, SLC39A12, SLC3A2, SLC43A2, SLC44A3, SLC4A1, SLC4A10, SLC4A2, SLC4A3, SLC4A5, SLC52A1, SLC5A10, SLC5A2, SLC5A5, SLC60A1, SLC6A20, SLC6A4, SLC6A7, SLC75A1, SLC7A10, SLC7A2, SLC7A4, SLC7A8, SLC7A9, SLC9A3, SLIT3, SLITRK2, SLPI, SMAD2, SMAD5, SMARCD2, SMARCD3, SMARCE1, SMO, SMPDL3B, SNCAIP, SNCB, SNRK, SNTB2, SNU13, SNX12, SNX22, SNX9, SOCS2, SOCS3, SORBS1, SORL1, SOST, SOWAHA, SOX10, SOX12, SOX18, SOX2, SOX3, SOX4, SOX8, SP8, SPAG6, SPATA18, SPATS1, SPG7, SPHK1, SPINT1, SPMAP2, SPMIP6, SPN, SPO11, SPON2, SPOP, SPPL2C, SPTB, SPTBN2, SRCIN1, SREBF1, SRGAP3, SRMS, SRP14, SRSF12, SRY, SSTR1, SSTR3, SSTR5, SSX2IP, ST14, ST18, ST3GAL1, ST3GAL4, ST6GALNAC1, ST6GALNAC2, ST6GALNAC4, ST8SIA2, STAC3, STAMBP, STARD10, STARD13, STK11, STK24, STK32A, STK35, STMN2, STOX1, STX16, STX7, STXBP1, SULF1, SULF2, SULT2B1, SUSD3, SYMPK, SYNGR1, SYT1, SYT2, SYT7, SYT8, TAAR1, TAAR2, TAAR6, TAC3, TAC4, TACC2, TAGAP, TAMALIN, TAOK2, TARBP1, TBC1D10B, TBC1D14, TBC1D15, TBC1D16, TBC1D7, TBX1, TBX10, TBX20, TBX3, TBX6, TC2N, TCAIM, TCEAL8, TCERG1L, TCF21, TCF3, TCF7L1, TCN2, TDRD10, TDRD3, TDRD7, TDRD9, TDRP, TECTA, TEDC1, TEKT1, TEKT3, TENT5C, TERF1, TERF2, TESK1, TEX2, TEX264, TFAP2C, TFCP2L1, TFDP1, TFEC, TFPI2, TFR2, TGFA, TGM5, TGM7, TH, THAP7, THBD, THEM5, TIGD2, TIMM13, TIMM44, TINAGL1, TINCR, TIPARP, TLCD3B, TLL2, TLR2, TLR8, TLX1, TLX2, TM4SF5, TMC4, TMC6, TMC8, TMCC2, TMED10, TMED3, TMEFF2, TMEM102, TMEM204, TMEM255A, TMEM26, TMEM260, TMEM266, TMEM38B, TMEM61, TMEM9, TMOD2, TMPRSS2, TMPRSS6, TMTC1, TMTC4, TMX3, TNC, TNFRSF13C, TNFRSF21, TNFRSF9, TNK1, TNNC1, TNNI1, TNNI2, TNNT1, TNNT2, TNNT3, TNRC6B, TOB1, TOM1L1, TOP1MT, TP53, TP53AIP1, TP73, TPM3, TPRX1, TPSD1, TPSG1, TRAM1L1, TRAT1, TREM2, TRIB2, TRIM17, TRIM26, TRIM29, TRIM36, TRIM41, TRIM45, TRIM47, TRIM54, TRIM63, TRIM9, TRPC3, TRPC4AP, TRPM2, TRPM3, TRPM5, TRPV1, TRPV4, TSC22D1, TSGA10IP, TSGA13, TSLP, TSPAN16, TSPAN32, TSPAN33, TSPAN8, TSPY1, TTC9B, TTC9C, TTLL10, TUB, TUBA8, TUBB2B, TUBB3, TULP1, TUT4, TXNDC5, UBA1, UBE2D1, UBE2O, UBXN10, UHMK1, UMPS, UNC5B, UPB1, UPK1A, UPK2, UQCC2, USH1G, USP2, USP3, USP5, UTF1, VAMP1, VAMP2, VAMP3, VAMP7, VDR, VENTX, VIPR1, VLDLR, VMA12, VPS18, VPS37C, VRK1, VRTN, VSIG2, VSTM2L, VTI1B, WAS, WASF3, WDFY3, WDR17, WDR81, WFDC2, WFDC5, WFIKKN2, WHRN, WIF1, WNK1, WNK2, WNT1, WNT10A, WNT10B, WNT11, WNT2B, WNT3, WNT4, WNT7A, WT1, XBP1, XKR6, XYLT2, YBX2, YBX3, YY1, ZAP70, ZBED4, ZBP1, ZBTB32, ZBTB8A, ZDHHC1, ZDHHC11, ZDHHC13, ZDHHC8, ZFHX3, ZFP3, ZFP36, ZFP42, ZFPM1, ZHX2, ZIC1, ZIC4, ZKSCAN7, ZMAT4, ZMYND15, ZNF133, ZNF219, ZNF232, ZNF263, ZNF274, ZNF280B, ZNF30, ZNF335, ZNF343, ZNF396, ZNF418, ZNF501, ZNF502, ZNF503, ZNF556, ZNF574, ZNF597, ZNF624, ZNF628, ZNF641, ZNF660, ZNF688, ZNF696, ZZEF1

Column: 1471-2164-11-669-S4.XLS-Gene_list-Unnamed_9
Genes (1109): A2M, ABCA13, ABCB5, ABCC8, ABRA, ACE2, ACOXL, ACVR1C, ADAM12, ADAM22, ADAM33, ADAMTS1, ADAMTS12, ADAMTS14, ADAMTS18, ADAMTS20, ADAMTS3, ADAMTS9, ADAMTSL3, ADARB2, ADCY1, ADCY2, ADCYAP1R1, ADGRA2, ADGRB3, ADGRL2, ADH7, ADORA3, ADRA1A, ADRA1B, ADRA2A, AFF2, AFF3, AGTR2, AJAP1, AK5, ALG13, ALK, ALKAL1, AMOT, AMPH, ANGPT1, ANO2, ANOS1, APBA1, APBA2, APBB1IP, APCDD1, APCS, APLNR, APOB, AR, ARHGAP24, ARHGAP31, ARHGAP6, ARHGEF6, ARMCX4, ARNT2, ASB12, ASCL1, ASTN2, ATOH8, ATP1A3, ATP2B2, ATRNL1, AUTS2, AXIN2, B3GAT1, B3GAT2, BANK1, BATF3, BCHE, BDNF, BEND5, BEX5, BFSP2, BHLHE22, BLMH, BMP3, BMP4, BMP5, BMP7, BNC2, BPIFA1, BPIFA3, BPIFB1, BPIFB2, BPIFB3, BPIFB4, BPIFB6, BRINP2, BTC, BTLA, BTNL2, C19orf33, C1QL1, C1QL2, C1QTNF7, C1orf87, C1orf94, C4BPA, C4BPB, C6orf118, C7orf33, C8A, CA10, CACNA1A, CACNA1B, CACNA1E, CACNA2D2, CACNG2, CACNG5, CADPS, CALB2, CALCA, CALCR, CALN1, CAMK1D, CAMK1G, CAPN13, CCDC172, CCDC178, CCDC181, CCKAR, CCL1, CCL16, CCL18, CCL2, CCN4, CCN5, CCNB3, CCR6, CD1A, CD1B, CD1C, CD1E, CD200R1, CD207, CD22, CD300A, CD300C, CD300LB, CD33, CD34, CD48, CD5L, CD69, CD7, CD84, CDH11, CDH12, CDH2, CDH6, CDH8, CDK5R2, CDKN2A, CDX2, CDX4, CEACAM21, CEACAM4, CEACAM5, CEACAM6, CEACAM7, CELF2, CELF4, CELF6, CES5A, CFAP47, CFAP91, CGA, CHAT, CHGA, CHIT1, CHL1, CHN2, CHST1, CHST2, CHST9, CIITA, CIMIP1, CLDN2, CLEC11A, CLEC4F, CLIC6, CLSTN2, CMA1, CNBD1, CNGB3, CNIH3, CNKSR2, CNMD, CNN1, CNNM1, CNRIP1, CNTN2, COBL, COL12A1, COL19A1, COL1A1, COL1A2, COL21A1, COL22A1, COL23A1, COL25A1, COL4A4, COL6A3, COL9A1, COLEC10, COLGALT2, CPLX2, CPNE4, CPO, CPVL, CPXM2, CRABP1, CRB1, CREB3L1, CREB3L3, CREM, CRHBP, CRHR2, CRISPLD2, CRMP1, CRNN, CRP, CRTAC1, CSMD2, CTCFL, CTLA4, CTNNAL1, CTNND2, CTTNBP2, CXCL14, CXCR4, CXXC4, CYB5D1, CYP11B1, CYP11B2, CYP19A1, CYP2E1, CYP2J2, CYP4F8, CYP7A1, CYP7B1, CYTIP, CYTL1, DAAM2, DACH2, DACT1, DACT2, DAZ2, DBH, DCC, DCD, DCN, DCSTAMP, DDC, DDIT4L, DEFA3, DEFA4, DEFA5, DEFA6, DEFB119, DEFB125, DEFB127, DEFB129, DENND1C, DGKG, DGKI, DIAPH3, DIO2, DIO3, DIPK2B, DIRAS2, DIRAS3, DKK2, DLG3, DLX1, DMD, DMRT2, DNAH9, DNAI2, DNTT, DOCK11, DOK5, DPEP1, DPYS, DPYSL3, DRD1, DRD2, DSCAML1, DTNA, DTX1, DUSP26, DYNAP, DYRK4, EBF3, EDA, EDDM3B, EDN3, EDNRB, EFCAB13, EFNB1, EGFL6, ELMO1, EML1, EN1, EN2, ENPP4, ENPP6, ENTPD1, EOMES, EPB41L2, EPDR1, EPHA10, EPHA3, EPHA4, EPHA7, EPHA8, EPHB1, EPPIN, EPX, ERBB4, ESM1, EZH2, F13A1, FABP1, FANCL, FAR2, FBXL7, FCER2, FCGBP, FCRL2, FCRL3, FEV, FGD5, FGF13, FGF14, FGF16, FGF18, FGF3, FGF4, FGF7, FGFR1, FHL5, FILIP1, FLT1, FMO1, FMO2, FMO3, FNDC1, FOXF2, FPR2, FRMD3, FRY, FRZB, FUT9, FXYD6, FZD10, G6PC2, GABRA3, GABRB2, GABRE, GABRR1, GAD2, GADD45G, GALNT14, GALNT15, GALNT16, GALR1, GARIN3, GARIN4, GAS1, GAS2, GAS7, GBA3, GCG, GCSAML, GDF10, GFRA1, GHR, GHRHR, GHSR, GIMAP1, GIMAP5, GIMAP7, GIP, GJA4, GLIPR1, GLIS1, GLP1R, GLRA1, GLRA2, GLRA3, GLYAT, GMIP, GNAZ, GNG11, GNG8, GNGT2, GPM6B, GPR101, GPR12, GPR142, GPR158, GPR173, GPR26, GPR50, GPR6, GPR63, GPR83, GPR88, GPRC5C, GPX5, GPX6, GREM1, GRIA2, GRIA3, GRIA4, GRID1, GRID2, GRIK1, GRIK3, GRIK4, GRIN2B, GRM2, GRM3, GRM4, GRM8, GRP, GRPR, GSPT2, GSTT1, GSX1, GUCY1A2, GUCY1B1, GYPC, GZMA, GZMK, HAPLN1, HAS1, HCRTR2, HECW2, HEPH, HLF, HMGCLL1, HMGN5, HOXA1, HOXA11, HOXA3, HOXA9, HOXB3, HOXB6, HOXC10, HPSE2, HRH2, HS3ST4, HS3ST5, HS6ST3, HSD3B2, HSPB8, HTR1B, HTR1E, HTR2A, HTR4, HTR5A, HUNK, HYDIN, IGSF1, IGSF10, IGSF21, IL10RA, IL17F, IL18RAP, IL1RAPL1, IL33R, IL6, IL7, IQGAP2, IQSEC1, IRX1, IRX4, IRX6, ISL1, ISLR, ITGA11, ITGA4, JAM2, JAM3, JPH3, KCNA1, KCNA10, KCNA2, KCNA5, KCNA6, KCNAB1, KCNAB2, KCNB2, KCNC1, KCNC2, KCNC3, KCND2, KCND3, KCNG3, KCNH1, KCNH5, KCNH8, KCNIP4, KCNJ15, KCNJ2, KCNK10, KCNK12, KCNK16, KCNK18, KCNK2, KCNK3, KCNK5, KCNK9, KCNMB1, KCNMB2, KCNMB3, KCNQ3, KCNS3, KCTD8, KDM4D, KDR, KEL, KERA, KHDRBS2, KHDRBS3, KIF19, KIF25, KIRREL3, KIT, KL, KLHL1, KLHL13, KLHL14, KLK14, KLK2, KLK3, KLK4, KRT1, KRT4, KRTAP13-1, KRTAP13-2, KRTAP15-1, KRTAP5-9, KRTDAP, KY, LACRT, LALBA, LARGE1, LCE1A, LCE1D, LCE2A, LCE2B, LCE2D, LCE3A, LCE3B, LCE3C, LCE4A, LCP1, LCP2, LDB2, LDLRAD4, LEF1, LGALS13, LGALS14, LGI2, LGR5, LGSN, LHFPL3, LHX2, LHX5, LHX9, LIX1, LMX1A, LONRF3, LOXHD1, LPAR4, LRCH2, LRFN2, LRIT1, LRP2, LRRC15, LRRC18, LRRC55, LRRC75A, LRRN1, LRRTM1, LRRTM3, LSAMP, LTF, LTO1, LUZP2, LUZP4, LY86, MAG, MAGEB1, MAGEB18, MAGEB2, MAGEB3, MAGEB4, MAGEB6, MAGEC3, MAGI2, MAOB, MAP1A, MAPK10, MARCHF1, MARCHF4, MARCO, MASP1, MBNL3, MC2R, MC3R, MC5R, MCF2, MECOM, MECP2, MED14, MEF2C, MEIS2, MEPE, MID2, MIPOL1, MMP16, MMRN1, MPO, MPP1, MPPED2, MRGPRX2, MS4A1, MS4A12, MS4A4A, MS4A5, MS4A7, MS4A8, MSC, MSI1, MSN, MSRB3, MTMR11, MX2, MXD1, MYBPH, MYCN, MYF5, MYF6, MYH1, MYH2, MYO3A, MYOCD, MYOD1, MYRIP, MYT1, NALF2, NAP1L2, NAP1L3, NAV1, NBEA, NCR2, NDP, NECAB1, NEFL, NEGR1, NELL1, NEUROD4, NEUROD6, NEUROG3, NFATC2, NKD1, NKX2-2, NLGN4X, NLGN4Y, NOL4, NOS1, NOX4, NPAS4, NPPB, NPTX2, NPY2R, NR0B1, NR1H4, NR2F1, NR4A3, NREP, NRN1, NRROS, NRXN1, NRXN2, NTF3, NTRK2, NTRK3, NTS, NXPH2, OBSCN, OGT, OLFM4, OLIG1, OLIG2, OPALIN, OPCML, OR10J5, OR10P1, OR12D2, OR12D3, OR13D1, OR1C1, OR1L3, OR1N2, OR2F1, OR2L13, OR2T8, OR2W1, OR3A1, OR51B2, OR51B4, OR51D1, OR51E1, OR5A1, OR5AP2, OR5V1, OR6M1, OR6N1, OR7A17, OR8B8, OR8D1, OTC, OTX2, OXGR1, P2RY10, P2RY14, PABPC5, PAGE4, PANX3, PAPLN, PATE1, PAX1, PAX4, PAX6, PAX7, PBDC1, PCDH10, PCDH11Y, PCDH15, PCDH20, PCDH8, PCGF5, PCK1, PCP4, PCSK1, PCSK2, PCSK5, PCYT1B, PDE10A, PDE11A, PDE1B, PDE1C, PDE2A, PDE4A, PDGFD, PDK4, PDLIM3, PDPN, PDYN, PDZRN3, PDZRN4, PGBD5, PGLYRP3, PHACTR1, PHACTR3, PHLDB1, PI3, PIANP, PIEZO2, PIK3AP1, PIK3R5, PIP, PITX2, PIWIL1, PIWIL4, PLAG1, PLCB1, PLCL2, PLCXD3, PLD5, PLP1, PLPP4, PLPPR4, PLPPR5, PLS3, PLSCR4, PLXNC1, PMP2, PNLIP, PNLIPRP1, PNLIPRP2, PNMA2, PODXL, PON1, POT1, POU3F3, POU3F4, POU4F2, POU4F3, PPARGC1A, PPDPFL, PPP1R17, PPP1R1A, PPP1R3A, PPP2R2C, PPP3R1, PRDM11, PREX1, PREX2, PRIMA1, PRKAA2, PRKAG3, PRKCB, PRLHR, PROK1, PROP1, PROX1, PRRG1, PRRX1, PRSS16, PSMA8, PTCHD1, PTF1A, PTGER2, PTGFR, PTK2, PTPN5, PTPRO, PTPRR, PTPRT, PXDNL, RAB3C, RASD1, RASGEF1A, RASGEF1C, RASGRF1, RASGRF2, RASGRP3, RBM33, RBP4, RERG, RET, RFPL2, RFPL3, RFX4, RGL1, RGS13, RGS18, RGS8, RGSL1, RHOBTB3, RHOU, RIC3, RIMS1, RIMS2, RIMS4, RIPOR2, RNASE1, RNASE3, RNASE6, RNF112, RNF157, RNF180, ROBO3, RORA, RPH3A, RPL10L, RPRM, RRAD, RRAGD, RSPO1, RSPO3, RTL3, RTN4RL2, RUNX1T1, RXRG, SALL3, SAMD11, SAMD3, SARM1, SCGB1D1, SCGN, SCN11A, SCN3B, SCN7A, SCP2D1, SCRT2, SCTR, SCUBE1, SDC2, SDK1, SELP, SEMA3E, SEMG1, SERPINA1, SERPINA12, SERTAD4, SEZ6, SEZ6L, SFRP1, SFRP4, SFRP5, SFTPD, SGCD, SHANK1, SHC3, SHISA2, SIGLEC6, SIGLEC7, SIGLEC8, SIM1, SIX1, SIX6, SLAMF8, SLC10A4, SLC12A5, SLC16A6, SLC17A2, SLC17A3, SLC17A6, SLC17A8, SLC18A2, SLC1A6, SLC22A6, SLC22A8, SLC24A3, SLC26A9, SLC27A2, SLC32A1, SLC35F3, SLC36A2, SLC38A5, SLC40A1, SLC5A12, SLC5A4, SLC5A7, SLC5A8, SLC5A9, SLC6A1, SLC6A2, SLC6A5, SLC7A14, SLC7A3, SLC8A3, SLCO2A1, SLCO4A1, SLCO5A1, SLF2, SLIT1, SLIT2, SLITRK1, SLITRK4, SLITRK5, SMAD6, SMAD9, SMOC2, SMPD3, SMUG1, SNAP25, SNRPN, SNTB1, SORCS3, SOSTDC1, SOX14, SOX21, SOX5, SOX6, SPATA9, SPATS1, SPMIP5, SPON1, SPSB4, SPZ1, SRD5A2, SRPX, SST, SSUH2, ST8SIA3, ST8SIA4, ST8SIA5, STAC, STARD8, STC1, STMN4, STXBP6, STYK1, SULT4A1, SV2C, SYCE1, SYCP1, SYN1, SYN2, SYNDIG1, SYNE1, SYNJ1, SYNM, SYNPR, SYT10, SYT13, SYT3, SYT6, SYTL4, TAC1, TACR1, TACR3, TAFA2, TAFA4, TAS2R1, TAS2R10, TAS2R16, TAS2R60, TAS2R7, TAS2R8, TAS2R9, TAT, TBATA, TBC1D1, TBC1D9, TBX5, TCEAL2, TCEAL9, TCF15, TECTB, TFAP2D, TG, THBS4, TIAM1, TIAM2, TIMP1, TKTL2, TMCO5A, TMEM100, TMEM252, TMEM31, TMEM35A, TMEM47, TMPRSS13, TNFRSF11B, TNFRSF1B, TNFSF11, TNFSF8, TNIP3, TNMD, TNN, TNR, TNS1, TOX, TPO, TREML4, TRHDE, TRHR, TRIM31, TRIM42, TRIM58, TRO, TRPC4, TRPC5, TRPC6, TRPC7, TSC22D3, TSG101, TSHB, TSPAN12, TSPAN18, TSPEAR, TTLL2, TTN, TTYH2, TUSC1, TYR, UBD, UBQLN3, UCN3, UNC5A, UNC80, UNC93A, USH1C, USP26, VASH1, VAX2, VSIG4, VSTM4, WDR72, WFDC10A, WFDC13, WNK3, WNT3A, WNT6, WNT9A, XIAP, XKRX, ZBTB16, ZDHHC15, ZFYVE28, ZIC3, ZMAT1, ZNF385B, ZNF423, ZNF521, ZNF80, ZPBP
